Paper: PMC10944527
Gene lists read by software from the paper's tables and supplementary files (Rummagene). Names were converted to human gene symbols, whatever the organism studied; row order is not kept.

Column: 41467_2024_46675_MOESM4_ESM.xlsx-Data_2_-_SCZ_genes-Supplementary_Data_2_Layer-specific_differential_expression_of_genes_associated_with_the_risk_loci_of_SCZ; 41467_2024_46675_MOESM4_ESM.xlsx-Data_2_-_SCZ_genes-Unnamed_1
Genes (87): VSTM2L, ZNF184, BTN2A2, WDR82, APOM, CLMP, TNXB, SLC45A4, PRRT3, CLIC1, TRIM38, PITPNM2, LY6G5C, A4GALT, CYP21A2, SNU13, MSH5, LY6G6C, BTN3A1, CCHCR1, NEK4, INF2, NAGA, VWA7, VRK2, BTN3A2, FOXM1, APLP2, PHETA2, RING1, PACSIN1, ZSCAN31, STIMATE, BTN3A3, EEF1A2, HMGN4, SFMBT1, ATAT1, MEF2C, CDC23, PGBD1, AGER, ZNF391, KIF5A, CDK2AP1, NKAPL, HSPA1L, YPEL3, SETD6, PRRT1, CYP2D6, MFAP3, ZSCAN9, ZSCAN16, LTB, BORCS7, PSD, HFE, C2, NPTXR, DDX39B, HARBI1, BAG6, EHMT2, ZNF691, SNX19, LRP1, PLCL1, PHF7, TEF, LAT, ZBTB12, NDRG4, CKB, IRAK2, NISCH, ZSCAN26, CCDC62, FAM114A2, ZSCAN2, ATP6V1G2, H4C8, H2AC6, ZNF165, HLA-B, ZKSCAN3, GLYCTK

Column: 41467_2024_46675_MOESM4_ESM.xlsx-Data_3_-_ASD_genes-Supplementary_Data_3_Layer-specific_differential_expression_of_genes_associated_with_the_risk_loci_of_ASD; 41467_2024_46675_MOESM4_ESM.xlsx-Data_3_-_ASD_genes-Unnamed_1
Genes (96): ZNF165, HFE, YPEL3, CYP2D6, TNXB, PSD, PLCL1, LY6G6C, A4GALT, MFAP3, BTN2A2, NKAPL, BTN3A1, APLP2, BAG6, ZKSCAN3, EEF1A2, RING1, MSH5, IRAK2, STIMATE, TRIM38, PHF7, SFMBT1, APOM, EHMT2, H3C10, ATAT1, HSPA1L, NEK4, CLMP, CYP21A2, NISCH, ZSCAN31, AGER, ZSCAN2, CDC23, ZSCAN16, HLA-B, PACSIN1, SLC45A4, KCTD13, VSTM2L, PGBD1, ZBTB12, HLA-DRA, VWA7, LRP1, FOXM1, FAM114A2, LTB, H2AC6, LAT, ZSCAN9, PITPNM2, TEF, BTN3A2, C2, MEF2C, ABHD16A, CCDC62, ZSCAN26, NMB, ATP6V1G2, WBP1L, DDX39B, ZNF391, SNX19, CCHCR1, ZNF184, BTN3A3, LY6G5C, COQ10A, PRRT1, SH3RF1, ZNF691, CKB, SETD6, H4C8, VRK2, NAGA, PRRT3, INF2, BORCS7, KIF5A, NPTXR, WDR82, NDRG4, GLYCTK, HMGN4, HARBI1, CDK2AP1, PHETA2, SYPL1, SNU13, CLIC1
